Paper: PMC11949929
Gene lists read by software from the paper's tables and supplementary files (Rummagene). Names were converted to human gene symbols, whatever the organism studied; row order is not kept.

Column: Table2.xlsx-Sheet1-靶点
Genes (674): ABAT, ABCB1, ABCC1, ABCG2, ABL1, ACACB, ACE, ACHE, ACKR3, ACP1, ACVRL1, ADA, ADAM17, ADAMTS4, ADAMTS5, ADCY5, ADK, ADORA1, ADORA2A, ADORA2B, ADORA3, ADRA1B, ADRA2A, ADRA2C, AGTR1, AHCY, AHR, AKR1B1, AKR1B10, AKR1C1, AKR1C2, AKR1C3, AKR1C4, AKT1, AKT2, ALDH2, ALK, ALOX12, ALOX15, ALOX5, ALOX5AP, ALPG, AMD1, AMY1A, APEX1, APP, AR, ARG1, ASAH1, ATP12A, AURKA, AURKB, AVPR1A, AVPR2, AXL, BACE1, BACE2, BCHE, BCL2, BCL2L1, BRAF, BRD4, CA1, CA12, CA13, CA14, CA2, CA3, CA4, CA5A, CA5B, CA6, CA7, CA9, CACNA2D1, CAMK2B, CAPN2, CARM1, CASP2, CASP3, CASP6, CASP7, CASP8, CBR1, CCKBR, CCNA2, CCNB3, CCNC, CCND1, CCND3, CCNE1, CCNE2, CCNT1, CCR1, CCR2, CCR3, CD38, CD81, CDA, CDC25A, CDC25B, CDC25C, CDC7, CDK1, CDK2, CDK4, CDK5R1, CDK6, CDK8, CDK9, CEBPB, CES1, CES2, CFD, CFTR, CHDH, CHEK1, CHEK2, CHKA, CHRM1, CHRM2, CHRM3, CHRM4, CHRM5, CHRNA4, CHRNA7, CHUK, CNR1, CNR2, CPA1, CRHR1, CRTC1, CSF1R, CSNK2A1, CTNNB1, CTSB, CTSC, CTSK, CTSL, CTSV, CXCR1, CXCR2, CYP11B1, CYP11B2, CYP17A1, CYP19A1, CYP1A1, CYP1A2, CYP1B1, CYP24A1, CYP27A1, CYP27B1, CYP2C19, CYP2C9, CYP3A4, CYP51A1, CYSLTR1, DAO, DAPK1, DBF4, DDIT3, DDO, DGAT1, DHODH, DNM1, DNMT1, DNMT3B, DOT1L, DPEP1, DPP4, DRD2, DRD4, DRD5, DTYMK, DUSP1, DUSP3, DYRK1A, ECE1, EDNRA, EDNRB, EGFR, EHMT1, EHMT2, EIF2A, ELANE, ENPP2, EP300, EPHA2, EPHB4, EPHX2, ERBB2, ERCC5, ERN1, ESR1, ESR2, ESRRA, ESRRB, EZH1, EZH2, F10, F13A1, F2, F2R, F3, FAAH, FABP1, FABP3, FABP4, FABP5, FAP, FBP1, FDFT1, FEN1, FFAR1, FGF1, FGF2, FGF21, FGFR1, FGR, FHIT, FKBP1A, FKBP4, FKBP5, FLT1, FLT3, FLT4, FNTA, FOLH1, FPR2, FTO, FUCA1, FUT4, FUT7, FYN, G6PD, GAA, GABRA1, GABRA2, GABRB3, GAPDH, GBA1, GCGR, GGH, GLO1, GLRA1, GLUL, GPBAR1, GPR119, GPR139, GPR35, GRIA2, GRIK1, GRIK2, GRIN2A, GRK1, GRK6, GRM1, GRM2, GRM5, GSK3A, GSK3B, GSR, HAO1, HAO2, HCAR2, HCRTR1, HCRTR2, HDAC1, HDAC4, HDAC6, HDAC7, HEXA, HEXB, HIF1A, HK1, HK2, HMGCR, HNF4A, HPGD, HPGDS, HPSE, HRAS, HRH4, HSD11B1, HSD11B2, HSD17B1, HSD17B2, HSD17B3, HSP90AA1, HSP90AB1, HSPA1A, HSPA5, HSPA8, HTR1E, HTR2A, HTR2C, HTR3A, HTR5A, HTR7, IARS1, ICAM1, IDO1, IGF1R, IGFBP3, IKBKB, IKBKG, IL2, IL6, IL6ST, IMPDH1, IMPDH2, INCENP, INMT, INSR, IRAK4, ITGA2B, ITGA4, ITGAL, ITGAV, ITGB1, ITGB7, JAK1, JAK2, JAK3, KAT2B, KCNA3, KCNA5, KCNH2, KCNMA1, KCNN4, KDM1A, KDM2A, KDM3A, KDM4A, KDM4B, KDM4C, KDM4D, KDM4E, KDM5B, KDM5C, KDM6B, KDR, KEAP1, KIF11, KIT, KLK1, KLK2, KMT2A, KMT5A, LCK, LGALS3, LGALS4, LGALS7, LGALS8, LGALS9, LIMK1, LIMK2, LIPE, LRRK2, LSS, LTA4H, LTB4R, LYN, MALT1, MAOA, MAOB, MAP2, MAP2K1, MAP3K14, MAP3K8, MAPK1, MAPK10, MAPK14, MAPK3, MAPK8, MAPK9, MAPKAPK2, MAPT, MAST3, MCHR1, MCL1, MDM2, MDM4, MECP2, MET, MGAM, MGLL, MGMT, MIF, MKNK2, MME, MMP1, MMP12, MMP13, MMP14, MMP16, MMP2, MMP3, MMP7, MMP8, MMP9, MPO, MTAP, MTNR1A, MTNR1B, MTOR, MYLK, NAAA, NADK, NAMPT, NAT1, NEK1, NEK2, NEK6, NFE2L2, NGFR, NISCH, NMUR2, NOS1, NOS2, NOS3, NOTUM, NOX4, NPC1L1, NPY1R, NPY5R, NQO2, NR1H2, NR1H3, NR1H4, NR1I2, NR1I3, NR3C1, NR3C2, NTRK1, NTSR1, NUAK1, NUDT1, ODC1, OGA, OPRD1, OPRK1, OPRM1, P2RX3, P2RX7, P2RY1, P2RY11, P2RY12, PARG, PARP1, PARP2, PBRM1, PDCD4, PDE10A, PDE1B, PDE2A, PDE3A, PDE3B, PDE4A, PDE4B, PDE4C, PDE4D, PDE5A, PDE7A, PDGFRA, PDGFRB, PDK1, PDPK1, PER2, PFKFB3, PGD, PGF, PGGT1B, PGK1, PGR, PI4KA, PI4KB, PIK3C3, PIK3CA, PIK3CB, PIK3CD, PIK3CG, PIK3R1, PIM1, PIM2, PIM3, PIN1, PKM, PKN1, PLA2G1B, PLA2G2A, PLA2G4A, PLAA, PLEC, PLG, PLK1, PLK4, PNMT, PNP, POLA1, POLB, PON1, PPARA, PPARD, PPARG, PPM1B, PPP1CA, PPP1CC, PPP2CA, PPP2R5A, PPP5C, PRCP, PREP, PRF1, PRKAA1, PRKAA2, PRKAB1, PRKACA, PRKAG1, PRKCA, PRKCB, PRKCD, PRKCG, PRKCH, PRKDC, PRMT1, PRMT7, PRSS1, PSEN1, PSEN2, PTAFR, PTGDR, PTGDR2, PTGER1, PTGER2, PTGER3, PTGER4, PTGES, PTGFR, PTGIR, PTGS1, PTGS2, PTK2, PTK2B, PTP4A3, PTPN1, PTPN11, PTPN2, PTPN22, PTPN6, PTPRC, PTPRF, PTPRS, PYGL, PYGM, RARS1, RASGRP3, RELA, REN, RET, RGS4, ROCK1, ROCK2, RORA, RORC, RPS6KA3, RPS6KA5, RPS6KB1, S1PR1, S1PR2, S1PR3, SAE1, SCD, SCN4A, SCN9A, SELE, SELP, SERPINA6, SERPINE1, SETD2, SETD7, SETDB1, SGK1, SHBG, SHH, SIGMAR1, SIRT2, SIRT3, SLC10A1, SLC10A2, SLC16A1, SLC1A2, SLC22A6, SLC25A20, SLC28A2, SLC28A3, SLC29A1, SLC2A1, SLC5A1, SLC5A11, SLC5A2, SLC5A4, SLC5A7, SLC6A12, SLC6A2, SLC6A3, SLC6A4, SMARCA4, SMO, SMS, SMYD2, SNCA, SOAT1, SOAT2, SORD, SQLE, SRC, SRD5A1, SRD5A2, SREBF2, SRM, SSTR1, SSTR2, SSTR3, SSTR4, SSTR5, ST3GAL3, ST6GAL1, STAT1, STAT3, STS, SUV39H1, SYK, TACR1, TACR2, TAS2R31, TBXAS1, TDP2, TEK, TERT, TGFBR1, TGM2, THRA, THRB, TK1, TLR4, TLR9, TNF, TNKS, TNKS2, TNNC1, TOP1, TOP2A, TPMT, TRPM8, TRPV1, TTK, TTL, TTR, TUBB1, TUBB3, TYK2, TYMP, TYMS, TYR, UBLCP1, UCP1, UGT2B7, UPP1, UTS2R, VDR, VEGFA, XDH, YARS1

Column: Table2.xlsx-去重-Supplementary_Table_2_a_total_of_675_related_targets_of_Chaga_compounds
Genes (224): ABCB1, ABCC1, ABCG2, ACE, ACHE, ADA, ADK, ADORA1, ADORA2A, ADORA2B, ADORA3, AHCY, AKR1B1, AKR1B10, AKR1C1, AKR1C2, AKR1C3, AKT1, ALDH2, ALK, ALOX12, ALOX15, ALOX5, AMD1, AMY1A, APP, AR, ARG1, AURKA, AURKB, AVPR2, AXL, BACE1, CA1, CA12, CA13, CA14, CA2, CA3, CA4, CA5A, CA6, CA7, CA9, CAMK2B, CARM1, CBR1, CCNB3, CCND1, CD38, CDA, CDC25B, CDK1, CDK5R1, CDK6, CFTR, CHRNA4, CRHR1, CSNK2A1, CXCR1, CYP17A1, CYP19A1, CYP1B1, CYP27A1, DAO, DAPK1, DDO, DNMT1, DNMT3B, DOT1L, DPP4, DRD4, EGFR, EHMT1, EHMT2, ESR1, ESR2, ESRRA, ESRRB, EZH1, EZH2, F2, FBP1, FHIT, FLT1, FLT3, FNTA, FPR2, FUCA1, FYN, GAA, GAPDH, GBA1, GLO1, GPR35, GRK1, GRK6, GRM1, GRM5, GSK3B, HCAR2, HCRTR1, HCRTR2, HSD17B1, HSD17B2, HSPA1A, HSPA5, HSPA8, HTR2A, HTR2C, HTR7, IARS1, IDO1, IGF1R, IKBKB, IL2, INMT, ITGA2B, JAK2, JAK3, KDM4A, KDM4B, KDM4C, KDM4E, KDM5B, KDM5C, KDR, KIT, KMT2A, LCK, LTA4H, MAOA, MAOB, MAPK1, MAPKAPK2, MCL1, MET, MGAM, MGLL, MMP1, MMP12, MMP13, MMP2, MMP3, MMP9, MPO, MTAP, MTNR1B, NAAA, NEK2, NEK6, NOS2, NOX4, NR1H4, NTRK1, NUAK1, OGA, OPRD1, P2RX7, P2RY1, P2RY11, PARG, PARP1, PDCD4, PDE4A, PDE4C, PDGFRA, PFKFB3, PGGT1B, PGK1, PIK3R1, PIM1, PKN1, PLA2G1B, PLA2G2A, PLG, PLK1, PNMT, PNP, PON1, PPARG, PRKACA, PRKCA, PRKCG, PRMT1, PRMT7, PTGS1, PTGS2, PTK2, PTPRS, PYGL, RARS1, REN, ROCK2, RPS6KB1, SETD2, SETD7, SETDB1, SIRT2, SIRT3, SLC1A2, SLC22A6, SLC28A2, SLC29A1, SLC5A7, SLC6A2, SMS, SMYD2, SRC, SRM, ST6GAL1, SUV39H1, SYK, TACR1, TBXAS1, TERT, TNKS, TNKS2, TOP1, TRPM8, TTR, TYR, UTS2R, XDH

Column: Table2.xlsx-去重-Unnamed_1
Genes (225): ABL1, ACACB, ACKR3, ACP1, ACVRL1, ADAMTS4, ADRA1B, AGTR1, AKT2, ALOX5AP, ASAH1, ATP12A, AVPR1A, BACE2, BCHE, BRD4, CAPN2, CCKBR, CCNA2, CCNC, CCND3, CCNT1, CCR1, CCR3, CD81, CDK4, CDK8, CEBPB, CFD, CHDH, CHEK1, CHEK2, CHKA, CHRM1, CHRM2, CHRM3, CHRM4, CHRM5, CHUK, CNR1, CNR2, CRTC1, CSF1R, CTNNB1, CTSB, CTSC, CTSK, CTSL, CTSV, CYP11B1, CYP11B2, CYP24A1, CYP27B1, CYP51A1, CYSLTR1, DBF4, DDIT3, DGAT1, DHODH, DPEP1, DRD2, DRD5, DUSP1, DUSP3, EDNRB, EIF2A, ENPP2, EPHA2, F13A1, F2R, FABP1, FABP3, FABP5, FAP, FDFT1, FGF21, FGFR1, FKBP1A, FKBP4, FKBP5, G6PD, GABRA2, GABRB3, GCGR, GLRA1, GLUL, GPBAR1, GPR119, GRIA2, GRIK1, GRIK2, GRIN2A, HAO1, HDAC1, HNF4A, HPGD, HPGDS, HRH4, HSP90AB1, HTR1E, HTR3A, HTR5A, ICAM1, IL6, IL6ST, IMPDH1, INCENP, IRAK4, ITGA4, ITGAL, ITGAV, ITGB1, ITGB7, KCNA5, KCNN4, KDM4D, KEAP1, KIF11, KMT5A, LGALS7, LIMK1, LIMK2, LSS, LTB4R, MALT1, MAP2, MAP2K1, MAPK3, MAST3, MDM2, MDM4, MECP2, MGMT, MKNK2, MTOR, NADK, NAMPT, NPC1L1, NPY1R, NPY5R, NR1H2, NR1I2, NR1I3, NTSR1, ODC1, OPRK1, OPRM1, P2RX3, P2RY12, PDE2A, PDE3A, PDE3B, PDE4B, PDK1, PDPK1, PER2, PI4KA, PI4KB, PIK3C3, PIK3CD, PIK3CG, PKM, PLA2G4A, PLEC, PRCP, PRF1, PRKAA1, PRKAA2, PRKAB1, PRKAG1, PRKCB, PRKDC, PRSS1, PSEN1, PTGDR, PTGER1, PTGER2, PTGER3, PTGER4, PTGFR, PTGIR, PTP4A3, PTPN11, PTPN6, RASGRP3, RET, ROCK1, RORA, RORC, S1PR1, S1PR2, S1PR3, SCN4A, SCN9A, SELE, SERPINA6, SGK1, SHBG, SHH, SIGMAR1, SLC10A1, SLC10A2, SLC16A1, SLC2A1, SLC5A1, SLC5A11, SLC6A12, SLC6A4, SMO, SOAT1, SOAT2, SORD, SRD5A2, SREBF2, STS, TDP2, THRA, THRB, TRPV1, TTK, TTL, UBLCP1, UCP1, UPP1, YARS1

Column: Table2.xlsx-去重-Unnamed_2
Genes (225): ABAT, ADAM17, ADAMTS5, ADCY5, ADRA2A, ADRA2C, AHR, AKR1C4, ALPG, APEX1, BCL2, BCL2L1, BRAF, CA5B, CACNA2D1, CASP2, CASP3, CASP6, CASP7, CASP8, CCNE1, CCNE2, CCR2, CDC25A, CDC25C, CDC7, CDK2, CDK9, CES1, CES2, CHRNA7, CPA1, CXCR2, CYP1A1, CYP1A2, CYP2C19, CYP2C9, CYP3A4, DNM1, DTYMK, DYRK1A, ECE1, EDNRA, ELANE, EP300, EPHB4, EPHX2, ERBB2, ERCC5, ERN1, F10, F3, FAAH, FABP4, FEN1, FFAR1, FGF1, FGF2, FGR, FLT4, FOLH1, FTO, FUT4, FUT7, GABRA1, GGH, GPR139, GRM2, GSK3A, GSR, HAO2, HDAC4, HDAC6, HDAC7, HEXA, HEXB, HIF1A, HK1, HK2, HMGCR, HPSE, HRAS, HSD11B1, HSD11B2, HSD17B3, HSP90AA1, IGFBP3, IKBKG, IMPDH2, INSR, JAK1, KAT2B, KCNA3, KCNH2, KCNMA1, KDM1A, KDM2A, KDM3A, KDM6B, KLK1, KLK2, LGALS3, LGALS4, LGALS8, LGALS9, LIPE, LRRK2, LYN, MAP3K14, MAP3K8, MAPK10, MAPK14, MAPK8, MAPK9, MAPT, MCHR1, MIF, MME, MMP14, MMP16, MMP7, MMP8, MTNR1A, MYLK, NAT1, NEK1, NFE2L2, NGFR, NISCH, NMUR2, NOS1, NOS3, NOTUM, NQO2, NR1H3, NR3C1, NR3C2, NUDT1, PARP2, PBRM1, PDE10A, PDE1B, PDE4D, PDE5A, PDE7A, PDGFRB, PGD, PGF, PGR, PIK3CA, PIK3CB, PIM2, PIM3, PIN1, PLAA, PLK4, POLA1, POLB, PPARA, PPARD, PPM1B, PPP1CA, PPP1CC, PPP2CA, PPP2R5A, PPP5C, PREP, PRKCD, PRKCH, PSEN2, PTAFR, PTGDR2, PTGES, PTK2B, PTPN1, PTPN2, PTPN22, PTPRC, PTPRF, PYGM, RELA, RGS4, RPS6KA3, RPS6KA5, SAE1, SCD, SELP, SERPINE1, SLC25A20, SLC28A3, SLC5A2, SLC5A4, SLC6A3, SMARCA4, SNCA, SQLE, SRD5A1, SSTR1, SSTR2, SSTR3, SSTR4, SSTR5, ST3GAL3, STAT1, STAT3, TACR2, TAS2R31, TEK, TGFBR1, TGM2, TK1, TLR4, TLR9, TNF, TNNC1, TOP2A, TPMT, TUBB1, TUBB3, TYK2, TYMP, TYMS, UGT2B7, VDR, VEGFA
